Gene lists read by software from the paper's tables and supplementary files (Rummagene). Names were converted to human gene symbols, whatever the organism studied; row order is not kept.

Genes (7): IFNAR1, IRF7, EIF2AK2, TRAF6, IFNAR2, STAT1, SMOC1
Column: ppat.1003248.s014.doc-0-Gene
Caption: accession numbers/ID numbers for genes and proteins mentioned in the text were listed in **Table S4**  Accession numbers. (DOC)  Click here for additional data file

Genes (7): IRF7, MYD88, IFNA1, IFNAR1, TRAF6, IFNAR2, EIF2AK2
Column: ppat.1003248.s014.doc-0-ID_number
Caption: accession numbers/ID numbers for genes and proteins mentioned in the text were listed in **Table S4**  Accession numbers. (DOC)  Click here for additional data file

Paper: PMC3635988
